Paper: PMC7541708
Source: Rummagene, which extracts columns of genes from supplementary tables. Genes are given as human symbols even where the study used another organism, and not in the table's order.

Column: CPDD-10-131-s001.docx-2-Cytokine
Caption: Supporting Information  Click here for additional data file
Genes (5): CCL2, IL10, IL1RN, IL6, TNF
